Paper: PMC5217265
Source: Rummagene, which extracts columns of genes from supplementary tables. Genes are given as human symbols even where the study used another organism, and not in the table's order.

Column: 12920_2016_239_MOESM2_ESM.xlsx-Table_S1-Unnamed_5
Genes (9): ABCB11 BBS9 CCDC32 CCR6 CDH13 IL12RB2 POLR2G RBM47 TRAF2

Column: 12920_2016_239_MOESM2_ESM.xlsx-Table_S2-Unnamed_5
Genes (18): ADGRB3 ALLC COL11A2 DNAJC13 EPB41L4A HLA-B HLA-DQB2 MED10 NBAS PGBD1 PRRC2A PTPN13 RBMS3 RTN3 SKIC2 SPAG7 TRIM40 WWC1

Column: 12920_2016_239_MOESM2_ESM.xlsx-Table_S2-Unnamed_7
Genes (6): C4B_2 CTAGE4 DPP10 ICE1 IQCK USP17L10
